Paper: PMC6787194
Source: Rummagene, which extracts columns of genes from supplementary tables. Genes are given as human symbols even where the study used another organism, and not in the table's order.

Column: 41598_2019_Article_51161.nxml--Sample
Caption: Growth conditions of samples are summarized in Table **1**  Conditions used for the growth of the samples in this workT1T2T3T4T5F1F2F3F4F5F6D1D2
Genes (7): ATP5PF CD4 DIO2 F2 F3 F5 SLC25A5
